Paper: PMC8043578
Gene lists read by software from the paper's tables and supplementary files (Rummagene). Names were converted to human gene symbols, whatever the organism studied; row order is not kept.

Column: mmc4.xlsx-Table_S4_mait_subset_markers-Unnamed_0; mmc4.xlsx-Table_S4_mait_subset_markers-gene
Caption: (CXCR4 and ITGB2), and cytokine signaling (IRF1, B2M, NFKBIA, JUNB, and FOS) (Figure 5C; **Table S3**)  Table S3. List of DEGs of MAIT subsets, related to Figure 4
Genes (717): AAK1, ABHD17A, ABT1, ACTB, ACTG1, ACTR3, ADAM10, ADAR, AHNAK, AIF1, AKAP17A, AKAP7, AKAP9, ALKBH7, ANKHD1, ANKLE2, ANKRD11, ANKRD13A, AOAH, APBB1IP, APH1A, APPL1, ARAP2, AREG, ARF1, ARF6, ARFGEF1, ARGLU1, ARHGAP15, ARHGDIA, ARID5A, ARL4A, ARMC10, ASXL1, ATF4, ATM, ATP11B, ATP1A1, ATP2A3, ATP2B4, ATP5F1E, ATP5ME, ATP5MJ, ATP5MK, ATP6V0C, ATP6V1G1, ATPAF1, ATRX, ATXN2L, ATXN7L3B, B2M, B3GAT3, BAG1, BAX, BAZ1A, BAZ1B, BBLN, BCL11B, BCL7C, BHLHE40, BIRC6, BLK, BLOC1S4, BLTP1, BRD2, BRD7, BRD9, BSCL2, BTG1, BTG2, BTN3A2, BUB3, CALR, CAMK2D, CAPN12, CAPN7, CAST, CBX3, CCDC167, CCDC66, CCDC69, CCDC85B, CCDC88C, CCL4, CCND3, CCR6, CD247, CD2AP, CD3G, CD69, CD74, CD8A, CD8B, CDC42EP3, CDIPT, CDK2AP2, CDV3, CEBPB, CEBPD, CENPC, CENPT, CEP350, CERK, CFAP97, CHCHD10, CHCHD2, CHD3, CHMP4B, CHST11, CIRBP, CISD3, CITED2, CKLF, CLDND1, CLSTN1, CLTB, CMC1, CMPK1, CMTM3, CNBP, COMMD6, COQ10B, COTL1, COX7C, CREM, CSK, CSKMT, CST3, CST7, CTDSP1, CTDSP2, CTSA, CTSD, CTSW, CWF19L2, CXCR4, CXXC5, CYBA, DAZAP2, DCK, DCTN3, DDIT4, DDX17, DDX18, DDX21, DDX3Y, DDX42, DENND2D, DGKZ, DHX36, DIAPH1, DNAJB1, DNAJB6, DNPEP, DOCK8, DPM3, DUSP2, DYNC1H1, DYNLT1, E2F4, EBPL, EEF1D, EEF2, EGLN2, EHMT2, EIF1, EIF1AX, EIF2AK1, EIF2B5, EIF3J, EIF3K, EIF4A1, EIF4EBP2, EIF4G2, EIF4H, EIF5, EIF5B, ELK3, EMD, EML3, EOMES, EPB41, EPC1, ERGIC2, ETS1, FAAP20, FAM107B, FAM120AOS, FCN1, FKBP8, FLI1, FMNL1, FNBP1, FNTA, FOS, FOSB, FOSL2, FOXP1, FTH1, FTL, GADD45B, GAPDH, GATA3, GBP1, GBP5, GCC2, GIMAP1, GIMAP2, GIMAP4, GIMAP5, GIMAP7, GLRX, GLUD1, GNAS, GNB2, GNLY, GNPTAB, GOLGA8B, GOLPH3, GPR171, GRAMD1A, GRK6, GSK3B, GSPT1, GSTP1, GTF2B, GTF2E2, GTF2I, GTF3C1, GUK1, GYPC, GZMK, H1-10, H1-2, H1-3, H1-4, H2AX, H2AZ1, H2AZ2, H4C3, HBB, HBP1, HECTD1, HERPUD1, HERPUD2, HEXIM1, HLA-A, HLA-C, HLA-DPB1, HLA-DRA, HLA-E, HLA-F, HMGB2, HMGN2, HNRNPAB, HNRNPDL, HNRNPLL, HNRNPU, HNRNPUL1, HNRNPUL2, HOPX, HP1BP3, HSPA5, HSPA8, ICAM2, ICE1, ID2, IER2, IFI30, IFITM3, IKZF1, IKZF2, IKZF3, IL23R, IL27RA, IL7R, INO80E, INPP4A, IRF1, ITGA4, ITGA6, ITGB1BP1, ITGB2, ITGB7, JAK1, JAML, JMJD6, JUNB, JUND, KAT8, KCNA3, KDELR2, KHDRBS1, KIF2A, KLF2, KLF3, KLF6, KLRB1, KLRG1, KMT2A, KMT2C, KRAS, KRT10, KTN1, LAG3, LAMTOR1, LAPTM5, LBH, LEPROTL1, LGALS1, LITAF, LIX1L, LNPEP, LPCAT1, LPGAT1, LRCH4, LRP10, LTB, LUC7L3, LYZ, MACF1, MACROH2A1, MALT1, MAP2K1, MAP2K2, MAP7D1, MAPK1, MAPK1IP1L, MAPK8IP3, MAPKAP1, MARK3, MATK, MBNL1, MCL1, ME2, METRNL, MIB2, MIS18BP1, MKRN1, MLEC, MMP24OS, MRPL54, MRPS18B, MT-ATP6, MT-ATP8, MT-CO1, MT-CO2, MT-CO3, MT-CYB, MT-ND1, MT-ND2, MT-ND3, MT-ND4, MT-ND4L, MT-ND5, MT2A, MTCH1, MTFP1, MTLN, MYBL1, MYCBP2, MYLIP, MYO1G, MZT2A, MZT2B, N4BP2L2, NAA38, NAMPT, NAP1L4, NCOA7, NCOR2, NDUFA1, NDUFA3, NDUFB1, NEK7, NENF, NFATC2, NFATC2IP, NFE2L2, NFKB1, NFKBIA, NIN, NINJ1, NKG7, NKTR, NLRC3, NME3, NOP10, NOP53, NR1D1, NR4A2, NRIP1, NSD3, NSG1, NSMCE3, NUCB2, ODC1, OGA, OGFR, ORAI1, OSER1, OSM, OST4, P2RY8, P4HB, PABPC4, PAK2, PANK2, PBRM1, PCBP1, PCBP2, PCF11, PCM1, PDCD2, PDE4B, PDIA3, PDZD8, PER1, PET100, PFKFB3, PFKP, PFN1, PGGHG, PHACTR2, PHF14, PIK3IP1, PIK3R1, PIM1, PIP4P1, PLCB1, PLEK, PLEKHF1, PLP2, PNISR, PNP, PNPLA2, PNRC1, PNRC2, POLR2A, PPAN, PPDPF, PPM1B, PPM1K, PPP1R18, PPP2R5A, PPP2R5C, PPP3CA, PPP4C, PPP4R2, PPP4R3B, PRKX, PRP4K, PRR5, PRXL2C, PSAP, PSIP1, PTGDR, PTGER4, PTGES2, PTMS, PTOV1, PTP4A2, PTPN22, PTPRA, PTPRC, PXN, PYHIN1, R3HDM2, R3HDM4, RAB22A, RAB4A, RAB5C, RAB5IF, RABL6, RAC1, RAD23B, RALGAPA1, RANBP1, RASAL3, RBBP6, RBL2, RBM3, RBM39, RBM8A, RBMS1, RC3H1, RCAN3, REPS1, RESF1, REST, RETREG2, RGS2, RHOG, RIC1, RIPOR2, RNASET2, RNF11, RNF113A, RNF139, RNF145, RNF187, RNF19A, RNF213, RNF7, RNPC3, RNPEPL1, ROMO1, RPL15, RPL27A, RPL34, RPL36, RPL36A, RPL36AL, RPL37, RPL37A, RPL38, RPL39, RPL8, RPS2, RPS21, RPS26, RPS27, RPS28, RPS29, RPS4X, RPS4Y1, RPS6KA3, RRAS2, RSRP1, RTF1, RTN4, RUNX2, RUNX3, S100A10, S100A11, S100A8, S100A9, S1PR4, SAMD3, SAMD9, SARAF, SART1, SAT1, SBDS, SEC62, SELENOK, SELENOW, SELL, SEM1, SEMA4D, SENP6, SERTAD1, SERTAD3, SET, SETD5, SF3B1, SFPQ, SH2D1A, SH3BGRL3, SH3BP5, SHOC2, SIAH2, SIPA1, SIRT7, SIT1, SLAMF1, SLC10A3, SLC25A5, SLC25A6, SLC2A3, SLC3A2, SLC4A10, SLC52A2, SLFN5, SMAD3, SMARCA2, SMARCC1, SMARCD1, SMCHD1, SMDT1, SNF8, SNRNP70, SNRPA1, SNU13, SNX3, SNX9, SOCS3, SOD2, SON, SPAG9, SPEN, SPG21, SPG7, SRGN, SRM, SRRM2, SRSF1, SRSF5, SRSF8, SRSF9, SSBP4, SSNA1, SSU72, STAG2, STARD7, STK17A, STK38, STK4, STT3B, STUB1, SUDS3, SUN2, SURF1, SYNE2, SYNGR2, SYNRG, SYTL2, TBX21, TC2N, TCAF2, TCEA1, TENT5C, TERF2IP, TGFB1, TGFBR2, THEMIS2, THRA, TKT, TLE4, TLE5, TLN1, TMA7, TMEM165, TMEM248, TMEM258, TMEM259, TMEM35B, TMSB10, TNF, TNFRSF25, TNFSF12, TNIK, TNKS2, TOB1, TOMM22, TOMM40, TOMM70, TPGS1, TPR, TRA2A, TRABD, TRAF3IP3, TRAPPC5, TRAT1, TRIM44, TRIP11, TRIR, TSPO, TSPYL2, TSR3, TTC14, TTC19, TTC39C, TUBA1A, TUFM, TUT4, TXNIP, TXNL4A, TYROBP, UBA2, UBB, UBC, UBE2Q2, UBE3A, UBL5, UBN1, UBR5, UBXN1, UBXN4, UPF2, UQCR10, URI1, USO1, USP34, UTRN, VASP, VCP, VDAC2, VIM, VOPP1, VPS13C, VPS26B, VPS36, VPS37B, VPS4B, VSIR, WHAMM, WIPI2, WNK1, XAF1, XBP1, YBX1, YPEL3, YTHDC1, YWHAH, YY1, ZBTB7A, ZC3H12A, ZFAND3, ZFC3H1, ZFP36, ZFP36L1, ZFP36L2, ZNF331, ZNF638, ZRANB2, ZYX
